Paper: PMC11946076
Gene lists read by software from the paper's tables and supplementary files (Rummagene). Names were converted to human gene symbols, whatever the organism studied; row order is not kept.

Column: vetsci-12-00265.nxml-Table_1-Gene
Genes (12): GPX4, BCL2, ACTB, SOD1, SOD2, XBP1, CAT, HSPA5, BAX, ATF6, DDIT3, ATF4
